Paper: PMC2367486
Source: Rummagene, which extracts columns of genes from supplementary tables. Genes are given as human symbols even where the study used another organism, and not in the table's order.

Column: 1753-6561-1-S1-S92.nxml--LOD_scores
Caption: 2B was included as a covariate than when sex (Fig. 2A) was included. Specifically, **3**  Marked changes in linkage when age was included as a covariateGeneITGB1BP1CREMSCDLIFRASA1SNX5LRAPVPS16ZNF277DGUOKTNFAIP8TLR1RECQL4CDC25CPIK3C3CHI3L2HNRPRC3orf4SLC25A32
Genes (19): VPS16, RASA1, SCD, LIF, CLDND1, ZNF277, CREM, CDC25C, CHI3L2, TNFAIP8, SLC25A32, ERAP2, HNRNPR, RECQL4, PIK3C3, SNX5, ITGB1BP1, DGUOK, TLR1
